Source: Rummagene, which extracts columns of genes from supplementary tables. Genes are given as human symbols even where the study used another organism, and not in the table's order.

Genes (16): EIF2AK2, IFIH1, IFNAR1, IFNAR2, IRF3, ISG15, MAVS, MX1, OAS1, RIGI, SOCS3, STAT1, STAT2, STAT3, TNFSF10, XAF1
Column: viruses-12-00173.nxml--Gene
Caption: cell lines tested, including HDF, indicating that MV was detected by all these cells (**Table 2**)  Type I IFN and Interferon-stimulated genes (ISG) expression at 24, 48 and 72/96 h after infection with MV (MOI = 1.0)mel Il+L-16 vs mel Il24Intracytoplasmic sensors of viral dsRNADDX58IFIH1Cell signaling/ Regulation of transcriptionMAVSIRF3Interferon β and its receptorsIFN-βIFNAR1IFNAR2Interferon Stimulated Genes Cell defense/immune response/ApoptosisOAS1MxAEIF2AK2TNFSF10XAF1IFIT2/ISG54ISG12/IFI27ISG15IFI6/G1P3Signal transducers and activators of transcriptionSTAT1STAT2STAT3Suppressors of cytokine signalingSOCS3

Paper: PMC7077263
